Gene lists read by software from the paper's tables and supplementary files (Rummagene). Names were converted to human gene symbols, whatever the organism studied; row order is not kept.

Genes (1566): IL2RG, CLU, WDR76, ECM1, ITGA2, TOR3A, MADD, PWP2, MAEL, COLQ, SERINC1, PLEKHF2, EARS2, UBASH3A, RPL15, PDE6D, ICAM2, GLDN, GPD1L, FAHD1, MMRN1, JMJD4, SYBU, OSBPL5, LETM1, DDX31, RPL7, RIPK2, WDR75, CAVIN2, GNA15, CSF2RA, KEAP1, PARN, SH3GLB2, FXN, ENDOD1, LCOR, SGSM1, AFG3L2, NNT, PI4K2A, GK, CTSL, RPS6KA1, TXNL1, LXN, ARMC10, GNPTAB, ATP5F1D, PFKP, TIMM44, TFE3, ACAP1, ATG9A, AAAS, GKAP1, ATP2C1, WRN, COX6C, SMAP1, ALDH5A1, MYPOP, MAN1A1, TMEM11, DCUN1D5, ANK1, OXCT2, SUPT20H, PSD4, ORMDL1, CAVIN1, MFGE8, HLA-DRB3, AP5B1, BTBD18, PDCD7, NDUFA11, ISCU, KCNN4, TFR2, VRTN, MAP9, SAMD9, WNK4, RNF213, WIPI2, ZNF687, COPG2, GLE1, UTP11, GSTM4, BPHL, FREM1, PDGFRB, EMC3, CTNNA1, ZNF521, C19orf47, RFWD3, GTPBP6, COG7, AMMECR1, FCF1, C1QTNF5, VAV3, IGSF8, HLA-A, IFITM2, TUBB2A, FAM135A, ISOC2, MICAL3, MINDY3, RARS2, SLC25A20, KDELR3, RPL34, CLCN5, NR2C2, STK25, TBP, TUBB1, PRPF31, AKR1C3, UBXN6, NOTCH2, MAGED4, ETNK1, NEUROG2, TMEM43, CCDC47, CPT1A, KANSL3, NEDD4L, UQCRC1, PTPN14, SLC12A6, TMEM161A, OSBPL6, CD151, RFC3, ATP1A4, QNG1, TCF23, ECI1, PROS1, ATPAF1, DAPK1, MCUR1, LARP6, PMPCB, APOC3, ZNF574, DAG1, SNRK, PTRH1, LENG1, DPY19L1, PNKP, EGFL7, ARHGAP22, GEMIN4, H2AJ, USP22, RTN1, SEC14L3, OIT3, DSTYK, PPP1R26, A4GALT, GCAT, KIF20B, EXTL2, EXTL3, CEP85, SFXN2, LRRC75A, UBE4A, CLCN6, LIPA, TBK1, COX5B, C6orf136, CFAP299, TRAF2, HEATR6, TMEM87B, NCOA4, NUP93, MYO1C, BSDC1, ATP5PF, ATM, TAX1BP1, PRKACB, NRROS, CDKN2AIP, NAV1, RPS29, MDH2, ERVFRD-1, ACADSB, ARL3, STARD9, NCR1, CTNNB1, KRT2, NECTIN1, GRPEL1, PRKAG1, PALM, COX7C, PSMB3, PLEKHA2, COG1, DRC11, RMND1, FBXO34, NMNAT3, ACADS, RCN1, NUDT19, BCAT2, SPTBN5, AP3M2, KDSR, SLC7A1, TSPAN33, SETD7, LY6G6F, KIF13A, M1AP, MTO1, PPIP5K2, ATP13A3, ECE1, GAN, PCID2, HEATR5A, CASP3, AQR, ATP5F1A, PYCR2, CCNB3, MTHFR, MELTF, MTMR4, TMEM109, SERPINE2, LIG4, TNFRSF10B, GDPD1, PRKAG2, RAB38, GBA1, TMT1A, ZFP36L2, INTS3, HMBS, PECAM1, MUC16, ZBED5, SLIT1, PPIL6, PCYT1B, SPIRE2, ACOT13, ODAD2, NFIA, TEFM, UBE2O, ZFP92, ADAM10, ORC5, COX4I1, REXO2, NDUFAF4, DDX60L, RPS27A, STX2, TTK, MMADHC, RAB11FIP1, WNK2, AK1, GPR75, KRT1, NDUFS7, CYBC1, TGFBRAP1, CTBP1, XPNPEP3, SNX9, ZNHIT6, SLC27A3, LCMT2, CLCN3, RP9, ALG11, KIFBP, TUBA8, GTF2H3, TMEM41B, VMA21, UBAP1, TSEN54, GSDMD, TENT2, MCCC1, OR2V2, SPTB, HSPE1, ACSL4, INTS5, COG8, ADPRH, TPRG1L, H1-5, PRDX2, UQCC1, STOML1, PELP1, ALOX12B, ZNF577, VPS37B, MTRES1, PRKCQ, ARMCX3, TRIM4, MIF4GD, IFIH1, TREH, APTX, RNGTT, MCM3, MAEA, PHB2, REL, POLE2, INTS10, PRPF38A, HPS1, KAT2A, BAG2, PHB1, NBAS, ECEL1, TUBA3C, TAPT1, ZNF519, MYRIP, MSL2, SMIM15, ZFPM1, ZNF791, TXN2, EIF4A3, METTL13, SPG7, PNPO, TSPAN31, ZFC3H1, RNH1, NADK2, TKFC, MCTP1, CMIP, TGFB1, ECI2, CLIP2, GSTCD, CBR4, RBCK1, ABCC1, OSGEPL1, APC, TAP2, TECPR2, SNRPB, SPTLC1, MOCOS, ATP2B4, MUSK, MYO19, PSMD2, ASMTL, NCAPG, ACOX1, S100A6, CDK6, ATAD3A, PDIA5, ATP2A2, GAMT, MPST, IMPDH2, ARFGEF2, MAN2A2, ZNF608, UGGT1, PLXNB2, NDUFC1, RAD50, HSPB1, SPAG1, FERMT3, ALB, ERCC2, HNRNPM, HPS4, VPS54, YPEL5, C17orf78, ENTPD5, VPS8, CISD2, ADAT2, MYO7B, SLC39A3, TRADD, SLC2A1, CCDC90B, NUBP1, UTP20, MYBBP1A, CTTNBP2NL, PLK1, MBTPS1, IRF2BP1, POLR1D, MMS19, HIBADH, SNX29, AHSP, APRT, FAM234A, NELFB, LETM2, DECR2, PIBF1, SYCE1, SPTA1, NCS1, SEC22B, FH, LDLRAP1, MCM4, KIF23, ALDH6A1, MPDU1, NUAK1, THSD7B, FTH1, OSTC, CD70, QTRT1, PLSCR1, HIBCH, GATD3, OPTC, CDIPT, GOLIM4, BLTP1, ERI1, PSMD13, MAP1A, HMCN2, PSMC5, SQSTM1, HIRA, SPAST, WDR6, RIDA, AGPAT1, PFKM, OXCT1, MZT2A, ANKRD54, FYN, CPEB4, H3-4, TLR2, RBL1, RIMOC1, TRUB1, ERCC4, PCCA, ARVCF, DRC8, KDM3A, LPCAT3, PPBP, NPPB, ZDHHC21, CHMP2A, HBA1, PRXL2B, NDUFA9, CSF2RB, RIPK1, VPS11, VKORC1L1, RIOK2, SLC71A1, MAU2, SLC35B2, ZFTA, PLXDC2, SMYD3, PLCB3, IFIT5, FAM43A, LHFPL2, FAM3C, GPSM3, NDUFV1, PRUNE1, DAAM1, ITPRID1, URM1, TMED9, A2M, GPN2, TXNL4B, MTIF2, RCL1, FER1L5, TMEM214, CDKAL1, STEAP3, PYROXD1, FIBP, SLC25A15, SMC2, SPTLC2, TSFM, GP9, MCEE, LAPTM4A, BRAT1, SLC25A17, STAT5A, TRIM59, MBD4, NCAPG2, SUSD1, LEMD2, PARVB, SPPL2B, GXYLT1, CALCOCO2, FAM20B, BLVRA, H4C1, FAM114A2, TIAM1, C7orf25, OSTM1, RAB9A, FAM111A, CCP110, AZIN1, FAM184B, NUP37, HS3ST3B1, PEX3, SLC44A1, ANAPC7, AGPAT3, DPP6, ABHD4, RWDD4, IVD, SCCPDH, HSD17B4, RPS6KA4, RRM2B, HTATIP2, SOBP, STAT5B, PDZRN4, PDCL, H1-3, VDAC3, CTSB, CENPP, USP16, ERAP2, MTHFS, BRSK1, NRGN, CENPO, H1-7, CDK11A, PKD2L1, OAT, METTL5, MGAT3, SMARCA1, SLC38A5, ZKSCAN8, ZNF880, RDH14, TTF1, HLA-DQA1, MTNAP1, GPR176, SELENOO, MINPP1, TST, ACAT1, SYT2, GNAQ, ISCA1, SMAP2, HEMGN, CD37, SDHB, WDR59, SOD2, PRKRA, STOML2, HBB, GALC, PCK2, ATL2, MCM2, PSMD3, LPCAT4, C2orf72, TBX3, ITGB1, DDX52, TSLIG2, GALNT4, SRCIN1, SLC25A3, GNA12, ASRGL1, PPP1R12B, ANKS3, ERMP1, UBXN1, CWF19L2, CDK19, SEMA4D, ENPP4, RAB27B, MYO10, COG3, PLEK2, FECH, CISD1, FDXR, PF4V1, FAS, EFR3B, TM7SF3, GLG1, MEPCE, FBXO7, NFS1, PMPCA, HGH1, SERPINF2, UBE2L6, LDLR, FLNA, MUC1, LGALS7, ANO10, ACADVL, SRR, DNAH12, IRF6, GSTM3, DNAH14, ATXN7, ACBD5, PDXDC1, ITIH4, GSTO1, NGLY1, STAT6, PYCR1, TSC22D3, KRR1, LDAH, DBT, PEX14, HACL1, DDHD1, FYB1, IL18, GOLPH3L, ORC4, ATP5PO, GDF15, ITM2B, MYO1E, PLEK, SLC39A8, VPS28, BST2, PNPLA6, BAX, CGNL1, APOO, RBM14, TTC7B, NFIX, POLD1, NRK, NOC4L, IFT81, SLC25A13, NBEAL1, TSPAN14, FKBPL, MCM7, GPAA1, PIK3C2A, IL1B, CNST, DDC, NALF1, MYH1, HADHA, UBE3C, NDUFB5, DPF3, CFAP96, EXOC6B, PRAG1, ADI1, CASKIN2, RPL9, IPO4, H3-5, ITGA2B, TAMALIN, NFATC1, RPL27, SNX1, DHX40, GALK2, TBC1D22A, MTMR3, PI4K2B, ESCO2, KIT, VPS52, TMX1, PPA2, STX17, PCCB, PLEKHG2, CD4, PRKAR2B, SETBP1, ATP5MG, ACER2, FRS2, CRPPA, TARBP1, TRNT1, THBS1, MYLK2, SERGEF, MACO1, NLRC3, PIGN, CDK4, ECH1, ABCA3, ARHGEF18, TFRC, STAT2, GLRX5, TDRKH, ZSWIM7, NPR3, BLVRB, SNCA, LRBA, PTMS, IRGQ, LCLAT1, SPATS2, TTC13, BCAP29, HMGCS2, CTDSP2, BCS1L, ERLEC1, TMEM63B, ITGB3, YES1, AASS, MAP4K4, TBCEL, MAN1B1, USP4, STRIP2, SFXN1, VPS50, RAB4B, JMJD6, SLC25A6, LRP1, SPAG11B, CXADR, CCDC91, CRAMP1, ATP5F1B, MPRIP, MROH2B, RAB35, PNPT1, FHL2, ROBO1, PER1, HEBP1, ANGPTL6, H1-2, USP25, INS, TMEM126A, YTHDC2, EHBP1, AGAP3, UQCRFS1, UXS1, TAF11, DUS1L, TFPT, ALAS1, BCL2L1, SPINT2, ARL2, APOL1, GFI1, DECR1, KITLG, GSTM1, ZFTRAF1, XPC, ABCA13, LGALSL, PCYOX1, GP1BA, CA2, EPHX1, BBX, H2BC5, SLC9D1, PLXNA2, UBN2, S100A4, TCP11L1, PIK3AP1, LZTS3, ISCA2, TMC2, ATP8A2, TOMM5, ZNF740, ZBTB33, DUSP23, PET100, STAB1, GPSM1, FRRS1, NDUFB3, TTC27, OSM, FKBP9, ALMS1, ARL6IP5, TAF6L, ITPR2, RPS6KB2, NCEH1, PFKFB3, RPS4X, KRT9, SUCLA2, ETFB, CHAC2, SAP130, UNKL, MAGEB1, WRNIP1, WDR26, UTP4, HSD17B10, ASIC1, ZDHHC20, CDYL, RNF130, TMED2, TSPO, TTC3, MOB2, NMD3, MECP2, DCAF5, TANC1, IREB2, LRP10, TNPO2, RANBP10, VDAC1, TAPBP, SMAD5, ACBD6, EPDR1, NDUFS8, WDR87, GNL3L, PIGG, TTLL12, TFAM, COG4, SIRT1, CTNND1, ABCC4, TDRD3, SLC20A2, TGM2, NIPSNAP3A, SYNRG, POGLUT1, VPS53, SRC, MAP3K5, CBR1, ST6GAL1, PDP1, SYT3, FHIP2B, RECQL, CASP6, NPHP1, RPRD1A, ZRANB1, CLIC2, REXO1, PIGK, ATF7, NSD3, MTCH2, BDH1, RMND5A, TXNDC5, DDX3X, CFAP298, PRC1, COX7A2, MORF4L2, IFT74, MOGS, FOXRED2, DPP8, NUP62, L2HGDH, MMAA, GPX1, RABGAP1L, STYX, PDCD11, KDM7A, KDM4B, ZDHHC3, OPHN1, DMAC2L, ST3GAL4, ELOVL5, PSMC6, FRAS1, NDFIP1, EHD2, KRT5, SLC25A5, CYB5A, NSDHL, RAB10, MORC3, GRAMD4, ATP5MF, CALD1, ACP2, TRIM65, TJP2, ASAP2, TAP1, SMPD4, STK35, AK4, RPS27L, BUB1B, PIP4P1, PDK3, SLFN13, PARP9, H2BC26, TRIM27, RPL35A, DNAJA4, UBL7, ARF4, UQCC2, CD36, ORC1, NFKB2, TPST2, ACAD9, CSNK1D, B4GALT4, PON2, INSL6, HSPA13, RXYLT1, NIN, MAP2K2, RBMXL1, ZFP57, SARAF, CMYA5, PHACTR1, PRKD2, WDR81, UBAC1, RHOT1, AGPAT5, EPS8L1, ZSWIM9, CCDC77, SPRYD4, MAD2L1, PML, USP5, CHST2, TTC21B, PELO, NDUFB11, BCR, PKP2, PCDHGA9, DHDH, SASH1, ACSL5, ENG, ZBED6, BARD1, RNF24, EP400, KIF3A, NPR2, NLRC5, MEPE, LTBP1, GRIN2D, MAP1LC3A, SDC4, ZFYVE21, BLOC1S4, IFT122, NOL9, RAB22A, WDSUB1, SSR2, TMED3, NDUFC2, SLCO4A1, DNAJC5, TRIP10, STX11, NELFCD, ACSM3, MRE11, ACSS1, TXNRD2, COMT, TSLIG3B, PRORP, SACK1G, CEP250, PHF6, ACAA2, UBR4, EPOR, GMPR, TMEM131, TIMM9, CALCOCO1, TIMP1, MPC2, MAN2A1, KIAA0513, BET1, OCRL, GNL1, PDE6A, LIAT1, PSMD14, LRRC14, CDH1, KIAA0319L, NISCH, TNFRSF18, TUBA4A, MIB1, CCDC146, ETFDH, CADPS, IPO11, JOSD1, APLP2, CHST11, DENND1B, CA1, YARS2, ATP5IF1, CDC23, HSPD1, ITGA6, C1S, FIG4, DDX53, BCAR3, BRAF, EHHADH, GTF3C5, SBF1, SUDS3, PLOD3, PC, SH3BP5L, MTPAP, C12orf57, GALNT10, ARL2BP, BCAS2, SIRAL1, NIPSNAP1, SCARB2, SERPINH1, LMNA, ECSIT, CLC, SIRAL2, SLC33A1, APOBEC3B, DHCR7, PEX2, SLC40A1, BYSL, PDLIM1, HPSE, DHX37, IBA57, MAP3K15, BCL2L13, DHX34, PTBP3, ORC3, EMC10, MATK, YIPF4, EXD2, NT5C3A, STK38L, CMBL, KIF22, RABAC1, ATG2B, TMEM59, MPZL1, MLXIP, KCNAB1, CASP8, CC2D2A, ITFG1, CD109, ATG13, IL10RB, NMI, TEX10, PIR, COL18A1, SLC26A2, DNAAF4, SDHA, CYTL1, MANEA, PTRH2, HAUS6, CTNNA3, RPS26, LONP2, PPP2R1B, SUPV3L1, SLC25A4, MTMR2, LMAN1, SAT2, TACO1, STOM, SNX14, ATP7A, COG6, JMY, MMAB, RBL2, ALOX12, SH3D19, MAST3, TBC1D17, LGALS3, NUP160, F11R, TRIM56, ILKAP, GLT8D1, HADHB, RPS9, ALAD, CERS2, ACOT8, APOOL, PRMT3, MRPL46, TUBB4B, IQSEC1, SHMT2, TBC1D23, PTGDS, HSDL2, ADAMTSL3, TRPM6, VWF, COL27A1, PZP, TXLNG, RPTOR, VANGL1, UTRN, ARMC8, DHRS4, H2AC4, SLC2A3, BRF1, RETSAT, EIF4A1, AKR1C2, GPR108, PPARA, SPATA31H1, RAP2B, ERGIC1, HSD17B12, CYB5B, HECW2, NDUFAF1, OAS3, TRNAU1AP, EMILIN1, CD244, TPM1, WDR13, CD9, MACROD1, PANX1, ESAM, DMAC2, ABCG8, PPFIA1, CCDC134, DPAGT1, DTX3L, INPPL1, MGRN1, GOLGA8B, MEF2D, DERL1, MCCC2, USP9X, ARL1, GP1BB, NBR1, PURA, SERTAD2, KCNK5, KRT10, TM9SF2, NGDN, GLCE, FN3K, NRIP1, SURF2, TTPAL, PIP4K2A, PHYH, ZNF629, CMAS, DLST, DENND10, PRDX3, FAM120A, ELP1, SIDT2, CEPT1, PCDH17, SACS, UACA, ETFA, PFKFB2, ADGRG1, ATP5PD, SSBP1, NUP210, HBP1, MED6, WDR73, SAPCD2, ATG14, NCOA7, COL6A6, CEP162, WDR91, UBL4B, SKA1, CPNE8, LEPR, MPP1, ODF2, OR4D10, NPM3, CIBAR1, DDX39A, AP4E1, MED14, DMD, SULT1C2, CA8, DSTN, MSANTD4, SAMM50, CCDC138, FHIT, TMEM168, ELMOD2, NME7, PTGS1, DLD, CNOT6L, CDC42BPB, ZNF677, PCSK9, SLC25A21, SUMF1, TTC38, DAXX, CACNA1E, MOCS2, SOAT1, KIF1C, TBCD, CD82, PRRC2B, CDK13, USP21, TOP1MT, SPRY2, TM9SF3, AADACL2, NSUN4, POFUT4, RNF123, RAB13, PARP14, F13A1, GET3, ZNF319, CDC27, TBXAS1, H1-4, TAF2, XRN1, HSPA9, TAF15, E2F4, SLC44A2, NDST2, ADGRB1, NHSL3, LAPTM5, MAMSTR, TMEM248, COX5A, VPS33B, MLST8, SAP30, RGPD5, PPIL3, CCND3, ECHS1, TRAPPC8, ZNFX1, STX16, RIPOR1, MGAT2, ZNF830, GNB5, TRIM46, UBASH3B, PDLIM2, HAGH, TBPL1, CYB5R3, HERC4, MTERF4, POGLUT2, CLCN4, PGAM5, ABCB6, DYNLT1, MTX1, INTS11, TMEM165, THEMIS2, CWH43, CLCNKB, OARD1, FHIP2A, CD59, PAFAH1B3, HDHD3, SENP3, TPH1, NECAP2, TOR1B, NWD1, RIPOR3, MBD2, SZT2, ELP2, EEF1A1, RDH11, CD46, BCL2L14, PARS2, MED13, IDH2, IFT140, MAP1LC3B2, H3C1, CCNT1, CNOT10, ATP5F1C, CPOX, SHISA8, RPS11, PRPF39, NOM1, MRPS27, CDK11B, TRAFD1, TF, EIF4A2, INTS7, B3GNT2, ANO6, PDK1, GALNT5, RPUSD3, ZFYVE19, RO60, ZNF567, SSR1, GBP2, SLC12A7, APCS, SERINC3, HNRNPU, CBLB, SLC8A2, MMP2, HADH, CABIN1, RUFY1, RFC4, AFG2A, CLTC, SH3BP5, CMSS1, INF2, NSD1, EPCAM, MYO1D, HLA-C, GCSH, CDCA7L, HAUS4, HBD, RMDN2, OCIAD2, KTI12, HPX, SLC35A3, TPRN, GID8, MED4, ARMCX4, MTX2, PIP4K2C, PTGES3, TRIOBP, SEC14L2, TXNIP, TMX4, HECTD4, CTPS2, JARID2, EHD3, HMCES, DNAJC10, PABPN1, MCM5, SCG3, RAB6B, TRABD, PHC1, TMBIM1, ASAP3, SLC39A10, MFAP3, TMEM192, PRUNE2, SCRN1, APOE, USP48, FBXO11, ABCA4, COG2, LARS2, H2AC21, APOB, TULP1, ADCY4, NAB1, ING2, MGME1, ICA1, GARIN4, GCLM, TPD52, NUDT4, PEX1, SSH1, CD84, KMT2C, FEM1C, CCAR1
Column: NIHMS866513-supplement-supp_table3.xls-Upregulated_F5vsA5-Symbol

Genes (811): ADPGK, CD9, MTF2, AAK1, CDCA7L, GPX7, ALAS1, AIP, ACTR3B, ZNF804A, IGFBP1, TH, RASGRF2, AHR, MSN, CTSD, FKBP15, NT5DC3, STEAP4, CD14, PLD3, NPR1, NTF4, ZNF324, LRRC75A, CCM2, EFHD2, SRGN, SYTL4, ADPRH, PLP2, MRC1, STK3, PLCL2, CTBS, ANKRD62, CD74, FSCN1, MPRIP, RAB6A, SDF2L1, IDI1, PSPH, HMGB3, PFKFB3, MDN1, ANXA5, ZNHIT6, DENND4B, NRP1, TRIM31, SHC1, EPB41L3, SLC16A3, GMFB, NCKAP1L, SGK1, CAPN2, ARSB, MAB21L2, PSMB9, GTSE1, HMGA2, MAP1LC3A, PLCG2, BTK, APOB, CNPY3, CEP152, TNF, HP, CEBPA, WDFY4, TMSB10, ANXA11, FAR2, RP2, CALR, SERPINB10, PLXND1, PRUNE1, ASS1, CDC42SE2, SLC71A1, CYRIB, TRPM6, ACBD5, ERCC2, MAGEB1, GOLM1, MAP3K1, ZZZ3, PLS3, MAN2B1, RAB33B, CYP2S1, MPEG1, SERPING1, FLNA, PSMB8, FERMT2, UBR3, CFD, ZNF791, GMIP, CD34, TMEM176B, EHD4, EPB41L2, SHKBP1, PILRA, TWF2, MAPKAPK2, ARHGAP45, LARP6, PLIN3, SH3BP2, TPM3, COMT, TMED10, SNX30, CYLD, PECAM1, LITAF, ARPC5, STON1, ELL2, SEC24D, KCTD12, WAS, MARCKS, LAMA4, DCBLD1, GLDN, DPYSL2, ABCD1, RAMAC, TBCB, ANXA6, CPNE8, IRAK4, SPI1, GNB4, DNAH6, CLEC10A, PKM, FYB1, CAPZA1, KIF5B, PEA15, KLC1, FST, P4HA1, CBL, ADAP1, SPTBN1, GXYLT1, HLA-A, EIF1AY, SLC1A4, LGMN, CRYM, CEP85, PDHA2, VPS37A, MYL6B, NCF4, ARID3A, TPM4, CARD19, CYBA, MNS1, ANKRD54, LASP1, HSPA5, DBI, GMPR2, SYTL2, BAIAP2L1, PLD4, ITGB2, PTGFRN, MYADM, ETHE1, PTPRCAP, TUSC1, SNX29, HPGD, ADAMTSL3, SLC35A3, CPA3, CBR3, CSTB, HSF4, CD33, LZTS3, PLAU, IL38, ABRACL, NOTCH1, RASSF2, ANXA1, FAM107B, PSME2, CRPPA, COTL1, ARHGDIA, CMTM1, PRRC2B, NAGK, UGDH, LYZ, RAI1, NPR3, NCOA3, ARPC2, SMIM24, SYNE2, LPXN, SCRN1, RAP1GAP2, SLC2A3, ITGAX, ETNK1, PLA2G15, HPGDS, RBMS1, MAP1A, ICAM1, PEPD, MBOAT7, HDC, EP300, FABP5, P2RX1, C6orf47, EBP, SRC, RHEX, CNN2, RGS19, REEP5, PARP4, NR2C2, CAMK1, PLCE1, H3-5, SIMC1, DMXL2, CARNS1, ATOX1, ARPC4, PPP1R12B, OSM, ALDH7A1, HLA-C, ELMOD2, LIPA, KANK2, AIF1, ARHGAP25, FRMD5, TMEM131, PTPRC, SAMSN1, PACSIN2, PHIP, CD44, PARVG, CALB1, VWA5A, UBE2H, ETV6, BRK1, CAMK2D, SLC37A3, HEBP2, TMEM184C, NFKBIZ, SPECC1L, LRPAP1, BLM, PLAT, RNASET2, SMPDL3B, INPP5A, SSH1, CAP1, RFLNB, CRIP1, AKAP13, PTBP2, LGALS1, ASGR2, GAMT, RAB7B, NFKB2, HLA-B, ADCY4, HLA-DPA1, MED21, SERPINB8, RAC3, AUNIP, CD63, ANKRD44, HSP90B1, FABP3, ARRB2, GALNT7, AP3S1, LAT2, GPNMB, RBM47, NECTIN2, CALB2, HEATR5A, IPCEF1, ARHGAP15, ALDH1A1, RAB27B, ADGRD2, CNTN1, FKBP11, C4A, HYOU1, MTMR3, KCNAB2, DBN1, TMED2, SDCBP, HK1, CLIP1, CDK11B, HCST, ARGLU1, CEP55, SELPLG, RABIF, NAMPT, CFAP54, ANKEF1, IL4I1, ANO5, CLC, IGFLR1, NCF2, CD84, DUSP3, RGS14, ITGB1BP2, REEP3, HLA-DRB1, CORO1A, UBN2, RAB37, RIN3, MMP9, NQO1, ARID4A, CSTA, CRELD2, ACTBL2, EBAG9, RRBP1, POLI, STX5, VASP, LRRFIP1, TRMT10A, TBC1D2B, ABHD6, MYO1F, PARG, IFIT5, MROH1, KITLG, TES, UCHL1, SERPINB9, SEMA3D, B2M, PDIA6, ATP2A3, ST3GAL4, CYB5B, IGFBP7, IGFBP2, RIPK2, UBTD1, DDAH2, FLII, DNAJB11, SARAF, PDIA3, CUL5, SUV39H2, AOAH, TRIM22, NADSYN1, PBX4, PLXNA2, ALCAM, GNAI2, STX3, PRCP, SGSM1, CPAP, B3GNT2, KRT85, NAAA, SAMHD1, NIBAN1, KYNU, TRPV2, H2BC1, SH3PXD2B, WIPF1, CKLF, MYL6, ACTA1, OTULINL, HM13, PFKP, TAPBP, PFN1, IL1RN, DEPDC5, LIF, CCDC32, FAM91A1, ABHD16B, VAMP5, KCNV2, IQGAP1, EGFR, IL10RB, TESC, RAB11FIP1, GNA15, CKAP4, PCDHGC4, KRT1, RAB32, EVI2B, MASP1, GRB2, PGM1, CD180, RAB27A, SLC12A9, ANK3, CYBB, ERAP1, PPP1R18, FAM81A, SYPL1, SH3BGRL3, ANKRD30B, ARHGDIB, TRIO, ZNF577, ARPC3, IDNK, GALNT3, IL33R, PPIB, CAPG, ARPC1B, HCLS1, PXK, TUBB3, PIGN, CST7, ABI3, CNTLN, SNX14, SATB1, ARHGAP30, USP38, RFWD3, SURF4, ASIC3, NRGN, DRC2, PIK3AP1, PLA2G7, MYO9B, SCAMP1, DPYS, SERPINB2, JAML, PLEKHA2, WDR1, TYMP, HLA-DRB3, FCER1G, SASH3, PIK3C2B, DNAH8, GBE1, CTSG, LAIR1, ITM2C, SMYD3, HSD17B7, SFI1, SSR1, CDK19, ACSM1, PCBD1, NICOL1, FBXO6, ABCA10, MICALL1, C5, BET1L, PSME1, TMEM167A, GGT5, LNPEP, FDFT1, FNTB, LIMD1, CRY1, NUCB2, DPYSL3, EXOC6B, TMED5, ASPH, HIP1, CTSB, EPX, TXNDC12, VSIR, FTL, VIM, PRTN3, RPS6KA5, VAT1, CD101, NAIP, ACP3, GRK2, RPN1, HCK, ACSL4, GMFG, NUBP1, HLA-DQB1, GRAP2, SERPINB1, TBCEL, UGP2, NAGA, PXN, RAB44, ARHGEF6, RUNX1, MAPK3, SPTAN1, RAB33A, PLXNB2, EGFL7, ACTR3, IL16, GLIPR2, TMEM154, PTPN1, MMP14, PTCHD1, BIN1, SGK3, SOD2, MANF, F13A1, S100A10, ABR, ACTR2, ITPRID1, PPP2R2D, ICAM3, SYTL1, DPP4, TYROBP, CTSZ, GSN, SQOR, GPR107, TPH1, EVL, S100B, PYCARD, HS1BP3, LUZP1, HEXB, RABEP2, WWC3, REL, P4HB, DOCK10, CASP1, SSR4, STXBP5, IFI16, DAB2, SNX4, DDX53, RAC2, MAP4K2, INPP5E, TPP1, PRKACA, MICAL1, PCDHGA3, HLA-DRB4, ARHGAP26, SKAP2, CXorf38, CSF1R, CTTNBP2NL, TTC13, HLA-DRA, LCP2, UAP1L1, ATP8B4, SLC25A24, JAK3, NIBAN2, GLB1, TRERF1, ANPEP, POU2F2, CLIC1, TCP11L1, SNRK, ARHGAP9, FOCAD, WASL, VAV1, FCGRT, CTSC, PRKCA, RAB8B, LRP8, GNS, PHGDH, RAB34, GDI1, CCPG1, SH3TC1, SMC1B, TNFAIP8, TNFAIP2, NEK6, CYGB, RASSF5, SLC35F2, AKAP12, GK, C1QC, ANXA2, TAP2, UNCX, ENO1, CDC42, LCP1, ING2, SNTA1, CTSH, DENND3, PIK3CD, C1QL4, IFNGR1, NISCH, DNMT3B, GPSM3, SNX18, B3GLCT, PRG2, PXDN, MX1, ITGAL, GBA1, HLA-DPB1, CYTH4, ABI1, LSP1, CASP7, STAU2, DNAJC3, SLC18A2, MAP2, MYO18A, HIPK2, COL6A1, PAPSS1, PTPRE, ZYX, STK4, CES1, WASHC3, MAST2, FLI1, AHNAK, MYH9, PRKCD, ARRB1, MKX, PSAT1, GPT2, FAIM, TLR2, OPHN1, KIAA1328, SLC5A3, MVP, HERC5, NPTN, NALCN, CANX, EMB, AFTPH, AGAP3, S100A11, ME1, DPYD, CASP8, LIG4, PSMB10, PRKAR1A, PLCH1, TMSB4X, RPS27A, PDIA4, WLS, ANKRD30A, ATL3, SOAT1, CEBPB, DCPH1, AGR2, SEC11C, USP20, RHOF, MAPKAPK3, CTSS, TIPE2, CRTAP, PPP1R2, PYGL, ZNF771, ITPRIP, KRT39, GFOD1, RNF213, SEMA4A, MPO, SELENOS, ACTG1, KIAA0586, DOCK8, C7orf25, PLSCR1, SLC23A2, ASAP2, FMNL1, RAB4B, PIK3CG, TRIM47, PLEK, ARPC5L, TIFA, PKD1L2, PGD, CFL1, ARAP1, RAB1A, TMED8, IGLL1, OSTF1, PAK2, TBC1D2, SH3KBP1, GSDMD, CD244, PDGFD, ARID3B, NDRG2, PRRT4, RCN1, MYDGF, GPX1, PRDX1, DLGAP4, ARHGAP18, MEF2D, NEU1, RABAC1, HLA-DQA1, MANBA, CD48, CRELD1, RAB31, PRG3, KCNN4, EIF2AK3, FBXO39, DOCK2, ERGIC1, CELF2
Column: NIHMS866513-supplement-supp_table3.xls-Downregulated_F0vsF5-Symbol

Genes (391): IFI16, P2RX1, CSF1R, MNDA, AHR, CYRIA, MLYCD, SMPDL3B, ARC, TCIRG1, MLPH, DPYSL2, GNB2, CHM, MX1, SLC25A24, RRAS2, SEMA4A, CPVL, NLRC4, SCPEP1, HLA-DPA1, SYTL2, CD44, ANO5, C12orf56, PER2, ALDH1A1, ZNF629, THRA, PSAT1, POLR3GL, FERMT2, CD101, KCTD12, MAP3K6, S100A13, IL1RN, IGF2R, RAB33B, OSTF1, CYP2S1, PTAFR, CTSD, CERKL, TUT4, GPR139, NANP, PRG3, NIBAN2, MAB21L2, RAB43, LGALS1, CPS1, MTMR4, BLTP1, ATIC, GCHFR, TPSB2, CLDND1, REC8, ARID3B, KSR1, CA8, DEFA3, PARG, PLEKHO2, DDX3Y, NAIP, AHNAK, PSTPIP1, S100A8, CNN2, RP2, FDPS, ENOX1, CORO1B, SCG3, SELPLG, CD163, S100P, TTC7A, KIT, ABHD16B, CYLC1, TYROBP, AZU1, RHEX, NQO1, TUBB3, FBXO15, EPB41L3, S100B, FBXO39, HSP90B1, CNPY3, GLRX, SH3PXD2B, ANKRD36C, TYMP, PRDX1, SPRY1, UTRN, TMEM176B, SGSH, SIRT2, PLCH1, ACSL1, B3GNT2, PCDHB16, NAT14, EPB41L1, CTBS, ADPRH, ARHGAP25, CSTB, PCSK6, ANXA5, PLXNB2, MXRA7, TTR, CRYM, RBMS1, HBG2, CCNB3, UGCG, RPS4Y1, MPEG1, CNTNAP3B, IGF2BP2, CYP1B1, HSPA5, GLIPR2, KYNU, ARHGDIB, NPC2, ESRP1, EGLN1, CD14, SPAG5, ATP6V0D1, NAMPT, PRAM1, NRBF2, ANXA2, CD48, FCAR, ANXA11, PGAM2, TUSC2, BPI, TTF2, DNAJB2, DGUOK, CDAN1, CNTN1, CORO1A, MYOF, CRELD2, PLCG1, CPPED1, CTSZ, PTPRE, CEACAM8, HCK, SPON2, PPARA, ZNF608, RPL10, LRRC4, KRT1, C1QC, GPSM3, S100A11, ANXA1, EGFL7, TRIO, HLA-DMA, PKM, PRTN3, MMP14, TMCC1, DNAH6, CAPG, HEXB, LGALS3, IGF2BP1, GSN, ADGRF1, AIF1, LYZ, SULT1A1, MRC1, CYBRD1, ENO2, FCER1G, FASTKD1, FAM107B, RAB7B, CST3, CHI3L1, CTSS, RASGRF2, QPRT, HP, HLA-DRB4, SERPINB8, SERPINB10, ZFYVE16, IQGAP1, WLS, FBLN7, ELFN1, IL4I1, IFT46, ARID3A, ATOX1, TRPV2, PEPD, CACNA1B, PC, FCHO2, NCF4, TP53I11, ACAA1, NDRG2, UGGT2, VIM, PSAP, DES, CNRIP1, MARCKS, GPNMB, SDCBP, THAP9, PRKCA, GNAI1, DYSF, ANXA6, NEK6, CLEC5A, MVP, CTSC, TCP11L1, RAD51AP1, HEATR6, DPYS, CFAP70, IMMP2L, HLA-DRB1, NCF2, CSTA, SH3BP2, HLA-DQA1, COL6A1, GBE1, CALB2, CD180, RNASET2, ZER1, RAMAC, PXN, COL4A4, VAV1, SLC44A2, PANK2, ZNF577, ITGB2, KITLG, KTN1, PMFBP1, PAK1, S100A12, NFKBIZ, DUSP3, FST, JAML, MICOS10, IL1RAP, SOD2, LAX1, HMOX1, CES1, BASP1, CBL, MPO, LRRC2, AHNAK2, PLD3, CTSH, CTTNBP2NL, SLC18A2, ARVCF, CYBB, SYNPO, ACTB, PTGR1, FCN1, SEC14L6, GPCPD1, EIF2AK1, HLA-DRA, ZNF318, LCP1, GOLM1, FABP3, S100A9, PLA2G6, TRIM22, AOAH, SERPINB2, ACP3, AGR2, PLCL2, SPI1, CASP1, FCGRT, DIPK1B, STX3, ICAM1, GRN, STX7, S100A10, PLAT, TMEM161A, DPYD, EFHD2, RAB31, PANK4, M1AP, RETN, ASAH1, AXIN1, LSP1, GIMAP1, OTULINL, STEAP4, DMXL2, CHD7, TRAF6, HPGD, ATP6V0A1, REEP5, PLA2G7, CCP110, KIAA0586, ALB, ABR, GNPDA1, TRERF1, GCA, PRXL2A, HPGDS, GALNT9, MAP1LC3A, KRT10, LRPAP1, SERPINA1, GAPDHS, RBM47, BIN1, CTSB, SAMHD1, GRAP2, HMGA2, BEND6, DGLUCY, VWA5A, NAGA, CLEC10A, KCNH5, FARP1, CBX6, ARHGAP18, INS, BOLA3, IDI1, ALDH2, GM2A, HCST, PRKCD, BST1, IGF2BP3, LITAF, KCTD18, GGT5, TLR2, PLD4, MAOB, CYBA, ANXA3
Column: NIHMS866513-supplement-supp_table3.xls-Downregulated_F0vsA0-Symbol

Genes (546): TMA7, CTSS, CEP97, CCDC12, TADA3, DUT, LUZP4, ANPEP, KLHDC10, GABRA4, MTTP, ZFYVE9, USP28, LAT2, SULT1A1, INPP5E, CBL, ARHGAP9, DLG5, EXT2, TXN, CATSPERT, KCNAB2, HMGN1, TVP23B, VEGFB, NPC2, PIP5K1B, HES7, CNTN1, HERC1, ICE1, GSTP1, PSTPIP1, MALT1, COX16, FCN1, SUZ12, PROCA1, GNAI1, KDM2B, TBCA, PADI2, OLFM4, MSI1, VRK3, CTSD, CAPG, KHK, RETN, PITPNM1, ACTG1, LYST, CMTM1, CHI3L1, BST1, RPS4Y1, PM20D2, SEMA6C, IL4I1, RAB7B, EVI2B, PKM, KRT7, BASP1, CORO1A, RNASET2, ANXA3, GMNN, ALDOA, SERPINB10, GIMAP6, P4HB, SLC25A37, ANKRD63, HNRNPDL, THAP9, PPP4R3C, CDH26, NEXMIF, RCSD1, RC3H2, CNRIP1, MARCKS, ESYT3, SIPA1L2, WWP1, NEK4, PLCL2, KLC3, RHCE, GPR139, RFX2, LIN28B, TTC5, FCAR, DYSF, ZRANB2, FAM133A, NCOR2, HUNK, CLK3, GCA, DHX35, MON1A, UBAP2, ENO1, DDT, ZNF593, FAU, HBG2, PADI1, OTULINL, ITGB2, GTF2A1, SLC20A1, ANKRD34C, ARHGDIB, COBLL1, FBXL18, DNAH1, CAPRIN1, LRRC4, ICAM3, TMSB4X, FABP5, SIPA1L1, AP1G2, METTL26, MFAP3L, ELANE, PIK3C2B, TRPC7, EPB42, PADI4, COA7, CAPZB, RASEF, PHKA1, SKAP2, SLC18A2, ACSM1, RHEX, SERPINB6, MROH2A, CBS, COA1, PHETA2, ENO3, CALM1, FBLN1, EBAG9, WLS, VILL, MBD1, HVCN1, MIIP, RAB44, TP53I11, KRT73, GSN, SEMA5A, MARCKSL1, FLT3, ADSS1, CETN2, LLPH, TRIM24, PRAM1, DHX58, HMGB2, CBX3, C12orf56, ASXL1, LIMD2, DNAJC1, TATDN2, TRAPPC3L, ARG1, PTMA, NUP50, ARHGDIA, MTG1, PRDX1, SEMA4A, CNTLN, PXN, FKBP1A, ENOX1, DRC2, CROT, KHDRBS3, MAX, ARHGAP11A, PLB1, CDH22, ANKRD36C, NDC80, CDC42BPA, HSBP1, MAVS, PARG, TUT4, CST3, COXFA4, RASA4B, MLF2, MYOM3, PTH2R, FOLH1, ZNF26, LTF, PLP2, MYCBP, MSN, FAM107B, NUCKS1, PGAM1, ARMC5, P4HTM, RAMAC, ADGRF1, IGF2BP1, THEM4, DCTN5, MCM9, PANK4, SAFB, GPC2, RAB3D, SURF6, ECT2, PTGFRN, PGK1, CDKL5, HMGA2, UBE2N, BPI, KCNH5, SERPINA1, ALOX5AP, CNOT8, SLC25A24, ALDH2, SERPINB1, ROBO3, CORO1B, KNOP1, SH3TC1, CACHD1, SUOX, ACTB, PGK2, TWF2, CFL1, SH3BGRL3, S100P, CTBS, BRD1, ARL6IP4, RIC1, CEBPD, PLAT, MNDA, CEACAM8, PPP1R10, C6orf132, SLC37A3, TYROBP, GPI, COMMD1, CRYM, MORC1, BCL11A, LSP1, ANXA1, LYZ, IL38, CAST, TMSB10, PTPRB, PTTG1, VWA5A, NME1, TIMP3, PUS7L, ING4, FMNL1, SLC16A1, ABHD16B, ACVR1B, KDM5D, PNMT, TPM3, GPCPD1, TIMM23, AP1S2, ADA2, CFAP54, PCDHGA3, SPART, TOGARAM1, DEFA3, MARVELD2, ASPSCR1, AZU1, ACTN1, DNAH5, RHOBTB2, CAP1, MPO, ARPC4, TNF, BCAT1, ADA, CTNNA2, GALNS, SOX5, RBM23, CNN2, SERBP1, ATP9B, EFHD2, TH, ZNF318, MYO1G, DGUOK, BTN3A3, SLC4A1, DCTN2, SYTL5, CTSG, ADD3, TRPM3, RDX, HBM, OSTF1, GABRA2, PRTN3, KRT18, IGFBP1, CD63, CEP152, ARID3A, TCEAL3, ARFGAP2, TET1, RNASE3, PXMP2, HMGA1, NHERF1, S100A9, TREX2, PDCD5, CPA3, GLIPR2, SET, DGAT1, ESRP1, PRDX5, KIAA1143, C1orf52, EML1, ATP6AP2, FHL1, PRXL2A, SPRY1, CKB, FCHSD1, ATP8B4, EIF3K, CDV3, SNRPC, LGALS1, MLYCD, SPI1, RAB11A, GALM, MYO1F, CPAP, CSTA, NUDT5, ARRB2, IL1RAP, ANXA6, LAIR1, AVEN, C1orf167, PGAM2, FGR, EPX, ZNF267, IFI16, NANP, NCF4, PRELID1, MATCAP1, TNRC6B, PFN1, HPGDS, EPB41L1, PRR12, CYBA, ANKLE1, ATP11C, CALB2, DRC4, RAD18, HBZ, GORASP2, HPGD, CAP2, ASCC1, EFNB2, SH3PXD2A, CCDC120, TAOK1, RASGEF1B, GSTM2, PKD2, CYLC1, ANP32A, GIMAP1, SAMSN1, FRYL, DBI, TEX9, IMMP2L, OPLAH, CCDC71L, ENPP3, MYH7B, JDP2, PANK2, H1-1, FCER1G, PLEKHA7, CASP8AP2, ENO2, AIF1, SMC1B, NPTXR, H2AC20, KCTD18, DVL1, TNRC6A, NPPA, BCL2L2, CORO2A, DDX3Y, ANXA5, GRAP2, HBG1, CYBB, SUGCT, ACP3, GLO1, STK4, MGAM, ATOX1, GM2A, MLNR, CPQ, VCL, FNDC1, RAI1, HBE1, MEF2C, CDC42EP4, S100A12, TRA2B, AK2, PER2, ELOA, TRERF1, KTN1, MED28, FARP1, GLRX, FDPS, NCF1, TKT, COPS7B, S100A8, CD48, COTL1, GYPA, LRCH3, LCP1, DUSP26, FANCB, TCIRG1, CES1, S100A11, RFLNB, TAF4, KCNT1, SECISBP2L, LIMS2, CHCHD5, MAPRE1, LDHA, HMGCR, HMGN2, DSC2, RLF, AKTIP, IGF2BP3, TBC1D2B, PNP, ASL, VIM, KCNC1, PCTP, WNT2, USPL1, COL6A1, SLC39A6, KCTD12, SLC26A1, PRKCD, APBB2, MTMR11, RAB27A, QTRT2, FBXO15, DVL2, SVIL, ENTPD1, CYBRD1, TPSB2, ARHGAP12, DERA, ATIC, CEACAM6, ASGR2, NR1D2, APPL1, ENSA, RTL1, PGM2L1, MDH1, CCDC174, GAPDH, NADK, GGNBP2
Column: NIHMS866513-supplement-supp_table3.xls-Downregulated_F5vsA5-Symbol

Genes (15): HBB, ATP5F1B, TSC1, LTF, MT-ND1, ATP5F1A, GAPDH, TFAM, GATA2, PHB2, GATA1, DEFA1, TSC2, ATP5F1D, ATP5PO
Column: NIHMS866513-supplement-supp_table7.xlsx-Sheet1-Region_Gene

Paper: PMC5771482 (part 9 of 9)
